Paper: PMC12165692 (part 1 of 5)
Source: Rummagene, which extracts columns of genes from supplementary tables. Genes are given as human symbols even where the study used another organism, and not in the table's order.

Column: elife-98469-supp1.xlsx-Differential_genes_for_subtype-pval_0_05_logFC_1_0_sorted_by-z-Score_Pval_logFC
Genes (217): TACSTD2 FMOD RGS2 BCAT1 KLK4 RNF41 STARD3NL SUSD4 NUDT7 H2AC6 PPA2 NR2F2 HSP90AB1 OPRK1 NKAIN1 DNAJC3 SLC25A18 DAZ1 CPNE4 NUPR1 GREB1 UGT2B17 ACP3 IGSF5 STEAP2 ETV1 BCAS1 ANXA1 ACSM1 RGS10 SNRPN HPN AHNAK TRIM5 PRSS8 H2AC19 ADI1 GABARAPL2 SPTSSB EGR1 SFTPA2 LRRN1 HEBP1 PLA2G2A RPL22L1 MON1B ERGIC1 GLMP TMEM98 CPQ TRPM4 SAT1 LMAN1L GRHL2 NDRG2 STON1 TCIM MUC3A AZGP1 NDFIP1 LDHB RGS13 COXFA4L3 PTPN14 DHRS7 C1orf116 NAXD TMEM178A S100A11 TMEM79 UGT2B4 LGALS3 H2AC18 SPATA13 UGT2A3 ABAT CHRNA7 ANTXR1 SLC23A1 SH3BGRL LITAF ZFP36 RCAN3 OPHN1 NAP1L2 FKBP11 TNNT1 SERP1 POTEJ RNASE4 SQSTM1 PDZK1IP1 TRPV6 CPM LDHD SLC30A4 GTSF1 REXO2 NEFH CD9 SLC45A3 ARL6IP5 GPR160 RAB4A CSTA PHACTR2 GLT8D1 UGT2B28 PYCARD CWH43 CTSH POTEE ANXA8 NEU1 PLPP1 SLC25A37 SLC3A1 IFT57 PPM1K CST3 TMPRSS2 SELENOM CREB3L4 TRABD2A BNIPL LPXN NME4 FOS DNPH1 S100A10 CIB4 ANXA3 TSTD1 UGT2B15 HERC6 SLC7A8 IDH1 ADPRM SLC2A10 RHPN2 PPP1R1B TM7SF2 JUNB GGACT STON1-GTF2A1L CCNG2 CALD1 RGS1 H2AJ TRIB1 NKX3-1 SERPINB6 TNFAIP8 HSPB6 C7orf25 RNF144B RALB GLRX2 CRISPLD1 RECQL4 B3GNT6 RDH11 NEFL KDELR3 CAPN5 CDKL5 SERINC5 KLK3 SH2D1A FXYD3 EFNB1 BICDL2 SULT1C4 GP2 SRARP SPON2 UPK3A HSPB1 EPC1 RRAS2 SCGB1D2 SFTPA1 CNFN CYSTM1 STEAP1 AR GNG11 SYCE1L CD177 ALOX15 H2BC12 MATN2 TMEM256 ANXA5 TSC22D3 SS18L2 SPDEF EPHX2 MSMB EIF4EBP3 GM2A GPT AMY2B EPDR1 SMIM14 SORD FAM234B KLK2 UPK1A LRRC31 IRF6 ALDH2 GNMT HOXB13 GSTCD DUSP22 GOLM1

Column: elife-98469-supp1.xlsx-Differential_genes_for_subtype-Unnamed_1
Genes (890): CHAF1A TYMS HIGD1A CT45A9 SPG21 HMGA1 ATP5PB PLK1 PLIN3 THAP3 PGM1 KPNA2 HK1 TIMM8A HIKESHI CDC20 TENM1 PGK1 ERCC2 MAPT BTF3L4 MYC STOML2 C1orf21 RPL32 PAICS UQCRH NAP1L4 LSM4 CDC37 RRP7A VDAC2 DCAF12L2 BANK1 HLTF KMT5A SERBP1 TMA16 GDE1 CT45A7 INTS13 RPL17 CAMK2D CSTF1 ETFDH LSM8 SEC61B PHAF1 PDE4D UBAP2L ANXA7 MTHFD2L KDELR2 ATP5MJ NDUFA11 MRPS24 UBE2V1 USP43 ZNF385A SMOX SLC25A3 DTYMK CAND1 NOP2 GASK1B PSMD10 SF3B3 PSMB1 AKR7A2 SKP1 CAPN1 NTMT1 RRP9 NAP1L1 FOCAD CT45A2 USP9Y EIF3M PSMA3 SDHD RPS24 TM4SF1 ZNF331 MTFP1 ME1 NDUFA8 CYP1B1 GRPEL1 CCND1 EXOSC10 IP6K2 ATP6V0D1 TMOD3 TPM4 CS PPP3CA RPSA PAFAH1B3 TUT7 FIRRM PDLIM5 MRPS30 STXBP3 PLOD2 HSBP1 ETFA SSU72 CPNE1 LGALS8 SELENBP1 VGLL4 PDCD4 MKNK2 RPL18A DLD ARHGDIB MRPS31 TOMM34 IMPDH1 TRA2A PDK1 FLOT1 HNRNPF ARFRP1 EXOC7 CLNS1A IARS1 KICS2 FAHD2B LIMS1 CEP15 MTA2 TIMM10 PIMREG NEK2 PRKCH MRPL4 MICOS10 GTPBP4 RNASEH1 PNO1 NAE1 ISG15 RPL22 NME1 AKIRIN1 TUBB PSMC3 DHFR MZT1 DDT DEDD SELENON RTCB TIMM23 MYBBP1A NEK6 CTTN RPS15A FOXM1 RNPS1 XRCC6 RPL36A SLC25A10 DR1 VAMP7 TPX2 PITRM1 ANP32B MIPEP CMBL EEF1D DFFA PAIP2B SEC11A COPS7A ACAT1 KLK14 SACK1D EHF BCKDK SGTA EDF1 KNSTRN STIP1 TRAF7 GGCT PPP2R1A ROMO1 HMCES NUP93 MFF EMG1 PRKACB RPS25 ATP5IF1 PARK7 PLEKHJ1 NIPSNAP3A TIMCC FANCG PRXL2B SERF1B COQ9 PDCD5 APRT AURKB RIOK3 HENMT1 KIF4A DPH2 QRICH1 CNN3 NAA10 NDUFA12 NME1-NME2 RPS11 CYFIP1 TRIB3 EIF4EBP2 ZNF814 ZNF765 DUSP4 VPS33A ACTR2 NDUFS1 RPL26 HP1BP3 DNAJC8 MELK H2AZ1 PFKL ADAM2 OGFOD1 NOL11 FYB2 COPS9 DCAF7 TFAP2C PGD SGO2 NFIB CHCHD10 SET C2orf68 BCAS2 ARFGEF2 GATA2 MOV10 SSBP3 UBE2I DNAAF5 MRPS16 LPP UCHL3 DDX21 NUDT1 EIF1AY NEDD4L KCNC2 RIPOR2 PSMD9 SEC24C FOXK1 SHMT1 MRM2 DNAJC11 ZNF726 NDUFAF2 CRISP3 PHKB INTS11 PFDN4 SMIM3 C1orf56 DBI ST3GAL4 H4C3 AP2M1 CAMKK2 SDHB FAAP20 CENPM ATG4B UQCR10 PYCR3 PITPNA SOD2 DGCR6L ATP6V0E2 PSMB5 UPRT VTI1B MRPL37 RNF7 USP14 CYBRD1 GOT2 PTTG1 PKMYT1 GNE TNPO1 YAP1 SMC4 SSBP1 MAOA RAD54L2 BUD31 ACTR3 TCTA RPL14 RFC3 SEC13 RIN2 PMPCB RAB1A PAM16 RPL36 CUL2 APEH RBM3 EIF4B PSMF1 POLA2 ADSS2 UEVLD RPA3 NDUFS5 SAE1 RAB10 MTHFD2 ARHGAP18 LOC102724023 APEX1 POLR2E DGKD HIF1A METTL26 STAP2 MEIS1 PDHB GCSH RPS29 MRPL51 PATZ1 DCUN1D5 PSMC2 CCDC77 ARFIP1 GYS1 MTHFS PCLAF NDUFV1 UNC45A BOLA3 GPX1 CEP20 DIMT1 ACADM TARS1 PRPF6 PRELID3B IRAK1 CBX3 SLC4A4 GON7 RRP12 CENPX INSIG2 LDHA FBXO44 BZW2 TSR2 WDR43 ALDH3B2 UCKL1 ATAD3A CCDC51 NGLY1 SRSF11 NUTF2 CDK4 CAMTA1 MDH2 GLE1 MLEC KNOP1 IMPDH2 RPS2 ERVK3-1 DCAF12 MALSU1 USP10 MAPK6 NELFCD DCXR PPP2R5C RPL28 ZC3H14 RUVBL2 IFITM3 GLYATL1 ZNF614 CROT KIF20B RINT1 NANS PPP1R7 PFKP DHX9 SNRNP25 PSMD4 RPS6 DNAJC5 PFDN5 MCRIP2 LCP1 DCTN3 RPS17 YES1 DGCR8 RBMX ZNFX1 RNF138 BCL6 COX4I1 CCDC57 DEPTOR TK1 DDX1 HJURP SHCBP1 CDCA3 CENPS-CORT PPIH MCCC2 CYTH3 TENT5C FARSB DLAT PLAAT3 UGDH PLEKHM2 UMPS EIF4E2 INIP CFAP91 EIF4EBP1 PDS5B RPL38 HPRT1 EIF3I KLF16 EIF4G2 MMAB PSMA5 SEH1L TUBGCP5 ABCE1 SRD5A1 PSMA1 H2BC9 MRPL36 CKB RPS4Y1 TIMM13 ZNF749 NSUN5 VAMP3 WDR75 TMEM177 MT2A SPC24 FOLH1 RCC2 SAR1A PCTP PDAP1 MEMO1 THAP11 RPL31 MORF4L2 KRT19 GCFC2 FANCD2 BNIP3L DLX2 HDLBP PDHX ZNF397 ACTN2 MTFMT AEN ASPH TXNRD1 TROAP OAZ1 MBNL1 PSMG3 SERF1A GYG1 OIP5 SRRM1 MRPL19 CT45A3 EBNA1BP2 KIF9 PPP6R1 ETV5 CKS1B COMMD6 COX15 UBE2T RAP2B GEMIN6 GTF3C6 LSM7 PHB1 AHCY ATP5F1C FKBP10 TTLL12 C1QBP EIF3B CNP PFKFB4 TAF13 CAPZB ADRM1 CMC2 NOB1 SPAG5 SNRPD2 CLTC PRAME CINP PSME4 PPA1 DDX56 TRAP1 MRPL12 ASRGL1 RORB CRAT COMMD9 OLA1 GIGYF2 RORC PHF20 EEF1B2 ILF2 PRPF38A C9orf78 NUDT16L1 MRPL42 BUB1 BRAT1 CCNB2 PPID HSPD1 DDX27 RPL29 LDAF1 CPT2 CCT4 UQCRQ TXN2 LDLRAD3 MRPS2 CYP4F22 DUS1L UBE2M NARF KLK11 KPNB1 SPRY4 JPT1 ATG3 ZNF613 POLR1F ELP2 GSTT1 ERAL1 TOMM7 ZNF350 TPRKB POLR3K PGAM1 POLE3 OAT SNRPG EXOSC7 CYB5B RPLP2 DDIAS MRPL17 RAN POMP C1QTNF9B CTR9 STK39 SMU1 PSMA7 CENPN SLCO2A1 COX8A PPIF CDKN3 POLD2 COPS6 SH3BGRL3 MRPL20 RPS21 SRI NSA2 CYCS UBE2J2 ECD QTRT2 SS18 NCAPD2 CCDC34 ZDHHC4 MOCOS AKT1 SRM CDC25C NFX1 PSMD7 FBXO21 MTOR METTL8 C22orf39 MRPS7 ATIC PTN ATF7 COX19 RRS1 CT45A10 GPD1L PRMT1 DHRS3 COPS2 EIF5A IPO5 IMMT EIF3K LIMS4 H1-2 SNRPA1 RAMAC MTCH2 TMEM144 STAM2 MRPS34 CCNF NOSIP AAMP SLC45A2 ARHGEF9 ALDH18A1 RPAP3 PRKAR1B UQCC5 TRAPPC4 PHF8 IDH3G ADK TMSB15A PRAC2 ALDOA PHB2 KIF20A ENOSF1 NCOA4 AFMID SNRPB NAA50 RANGAP1 COX14 NINJ1 CLPP BCL10 PGP IFT74 CCT6A MYO6 NQO1 TFAM TCEA3 SCAF11 LSM5 BIRC5 CKAP5 NOC2L CHAC2 TRIM28 GPATCH3 RABL3 GPI H2AC11 SPOUT1 MPV17 KARS1 SRSF6 MRPS21 HPGD EIF2B1 TXNDC9 ATP5F1A NHERF1 PRDX1 HIBADH RASSF3 CT45A6 PABPC4 COMMD1 CSNK2A2 NDUFB2 NOP58 EPHB4 PER2 EIF2A NIFK LRPPRC CT45A1 PDGFA PLAA COX7A2L COPS8 PDCL3 COPB2 DNAJA3 ABHD10 EIF2B3 NIPSNAP1 RHOC FECH TPGS2 PRKRA CIAPIN1 UAP1 CHD1L TTF2 OXA1L ALDH4A1 KCNK1 RNF43 CSE1L UFM1 USP7 TIMM8B RPE TPI1 HK2 ZWINT TNFRSF14 F3 AK4 FBP1 ZFP90 FDXR MPHOSPH6 MIF SKA2 BLOC1S2 NUBP2 VCP SLC9A1 NDUFA10 TPRG1L CENPP ITGB5 EEF2 RANBP1 FBXO6 MFN2 FTO UQCRB MDH1 COMMD3 IVD N4BP2L2 MRPL21 MRTO4 WASHC2C AIMP2 PSMA2 AGTRAP TKT TOLLIP CIAO1 PRPF8 TUBA4A RPL37 UBE2N NUP98 RWDD3 PLA2G7 MYCBP ALDOC MATR3 AURKAIP1 FASN NCAPH ZBTB16 COX11 SLIRP BAD UBE4B PADI2 NSF WDR77 GATD3 RLIG1 CCT7 ATP5MK LEO1 SPOPL PYCR1 ZWILCH BNIP3 TRIM14 CYP39A1 ECHS1 RAE1 RBM8A MAD2L1 GHITM RNF141 KITLG PSMD6 MT1G WSB1 RPL4 SNRPD1 ERO1A EIF6 IPO4 ZNF24 RNF114 THAP4 POLR2F VDAC1 POLR2J WBP4 USP39 RPL11 HSCB RPL27 PSPH PNRC2 NCAPG NUCLEOLIN FASTKD4 SLC25A39 TXNL1 TXN ENO1 RPS7 PPAT IMPACT LIAS MRPL53 RPL39 CUL1 RPL12 RPL35 RIOX2 RTRAF SUCLG1 COX6B1 ELL2 NUDT4 HDHD5 ACOT7 SLPI CCT2 PRR11 SRP54 RER1 MRPL16 ALDH6A1 POLR2D C1orf174 CCNB1 TEAD4 PLIN2 PTGR1

Column: elife-98469-supp1.xlsx-Differential_genes_for_subtype-Unnamed_2
Genes (2295): KCNB2 HEXB PNMA1 DIAPH3 KCNH5 SLC27A4 RASA4B CACNA1B LCOR NCOR1 ATXN2 ORMDL1 ADGRG5 P4HA1 CLDN11 KIT NUP85 FNTB IDH3B BAHCC1 MLXIP STXBP1 INSRR RHBDD2 ACTN1 RGS3 NPM3 C1orf210 CASP2 UNC50 B4GALNT1 HSD17B10 FBXL20 CABP4 HNRNPA3 H2AZ2 NAV2 CCDC14 XRCC5 TMEM198 CGA CDC45 C10orf88 PSMC1 MGAT4A POLDIP3 CCDC88A MAP3K4 HLA-E PIGS H2AX GGA1 TPCN1 TM9SF3 CDKN2D GPR107 ZNF518A CEP78 PPIP5K1 ZNF37A GPR137 HBS1L PAXX MED14 ZNF81 SELENOP NPTXR PLEKHB1 DONSON PANX1 BEST3 TMED4 ADGRV1 PACC1 IFI30 TAPBP CRYBA2 BBIP1 C5orf24 DENND1A FSD1L SCD TTC21B GGNBP2 RTL8A NECTIN1 FANCL PCGF5 KATNAL1 DCAKD ZBTB44 RNF19A SCCPDH EMC10 ARID1B PARP2 MED27 CLIP2 RAPGEF1 PROX1 RHPN1 ARHGAP32 TRAF3IP2 FAM193B AGR2 ZCCHC4 AKR7A2 AKT2 PDHA1 TYW5 TOP2A PKHD1L1 INHBB CLASRP MAX SNRPD1 MYEF2 PHACTR4 RTTN PTBP3 UGGT1 RCN2 DHCR24 SNX5 CBL HIVEP3 TAPT1 PCNT RIC3 PDS5A MRI1 CCDC183 PCDHA5 FAM156A PALLD PNPLA7 MAP1B KCNJ6 IFI27L2 MMS22L UGCG NOVA1 SLC25A25 RAB28 HOXA9 PCNX3 ICMT RBM25 CTPS1 CEMIP HLA-A TMEM237 AMN1 EPHA4 ZSCAN30 RPS6KL1 ST18 OGA ST8SIA5 LOC102724594 RNF170 POMT1 MYH9 EPHA7 CAPN9 SF1 R3HDM4 MCM3AP TJP2 CXCR4 TUBGCP6 AKAP9 TRMU JKAMP NFKB1 CENPW JAKMIP1 MARS2 DDC TIAM1 DMXL2 ZFC3H1 AASDHPPT CAPS2 GTF2F2 KIF19 SMARCA5 ACO2 NR6A1 MFSD11 CDH1 SNRPA1 ZMIZ2 PITPNB YPEL1 ALG9 RELL1 MTHFD1L NAAA CHIC2 AKAP10 DERL3 VMP1 ZNF891 SHISA2 NSG2 OTULINL ACTN4 RET B9D1 TMX2 ARL3 KLK1 LRATD1 SLIT2 PNPLA6 ANK2 MAML3 MUCL1 BLTP1 YBEY SIRAL1 LAT2 TOP3B RIOK1 MYO9A PPP2R5E CDK1 ARHGAP5 S100A6 TUBG2 C12orf76 CCAR2 PPP2R3B IFT52 KRR1 CPSF1 PSIP1 DICER1 CTNNAL1 SKA2 PRPS2 SEL1L3 CNTNAP3B PPIP5K2 FANCB SPINT2 MED28 GAB1 MAPK3 HECTD4 JAZF1 NDUFB9 TRPM7 RBBP8 MCM3 HTRA2 ZNF75D NXF1 N4BP2 APOO GTF2I CHERP AMIGO2 UBN2 USP1 ILF3 NOL7 FMNL3 ARSA ADAM10 MCCC1 GPC6 HNRNPD DXO PIAS1 MPP1 ANAPC7 RABAC1 IFNGR2 KRTCAP2 ATF7IP OTUD5 TONSL TAF1A LRP2 MSANTD2 HEATR5B VPS13A PGRMC2 SIMC1 BIRC6 ZNF83 ADGRG1 GRIPAP1 FOXRED1 CAMSAP1 MAFG RBPJ TMEM161A CD320 EIF4EBP2 GPANK1 TSGA10 FAR2 CDKN2A TCERG1L NUP54 CWF19L2 PPP1R26 FAM20B ARID3B PRIM1 MYL6B NF1 STRA6 KAT6A F12 ETAA1 TMEM123 PGBD1 RUSC2 RABL6 VWA5A KNL1 NDST4 UBE3B IER3IP1 CRELD2 EPAS1 ARHGEF7 RPS6KA3 TEAD1 PTBP1 CSRP1 ZNF564 MISP3 ATAD2B RANBP1 CPLANE1 PPIE DIP2A POLD1 MAPRE2 ILF2 SLC37A3 MARK3 LYST AREL1 SMARCD1 ANKLE2 DRAM2 MAGIX ENPP2 DUT SPPL2A GK CPNE1 HMGB3 APOBEC3B LGMN DCAF5 RNF111 FSIP2 RIMBP2 STOML1 ENO2 CCDC6 ARHGAP45 DNAJC12 SIGMAR1 HIRIP3 USP22 SSH2 SOX2 SCYL2 PARP14 BAG6 RNF168 POLR2I ELF3 PDE5A XRCC3 CHD2 SOD2 RGS16 EBP PAM ZNF451 GPCPD1 AUP1 ITFG1 TCP1 PHF2 HLA-F C5orf15 KMT2C HCFC1 GTPBP6 VAV2 ABHD16A SMG9 CABP7 VPS13C SFXN5 ALS2 INPP4A EFHC1 TMEM176B LGALS3BP LARP1B TMX4 CD63 CALM1 U2AF1L4 NAPB HOOK3 SLC35B1 HSD17B7 DYNLT1 ERP29 CEP97 HNF4G ARHGEF10 HLA-G POU6F2 RSRP1 PAFAH1B3 KRABD2 FYRD1 MED30 SLC38A12 GTSE1 PARP12 ZNF3 FAM111B SSRP1 ASPM ST14 PLEKHG2 SNRPB2 GOLGA6L7 STING1 MIER2 HDGF ANKRD36 CEP85 NRCAM PSMB7 SRCAP PIM2 DGCR8 RBM19 ZNF618 CENPF PPP4R3A NSD3 MCU FAM13A SNX19 CCL15 ILDR1 ZNF280D FEM1B MIB1 DISP1 TMEM205 HLCS TTLL3 PSMD5 COL22A1 TYMS CAMK2B ADCY1 SFT2D2 HFE SLC25A40 ZNF718 MYSM1 HLA-B RTN3 MID1 SEZ6L EZR SLIRP PUM1 PPP6R2 CIZ1 PELI2 ST7L IVNS1ABP VPS52 SGCB BASP1 ALG5 FAAH2 WTAP SCARB2 RRM2 DNMT3A PEG10 NUDT14 ALMS1 VEZF1 JADE3 ACAA2 RGS9 C9orf78 PTPRK TMEM109 STXBP4 IQGAP1 WEE1 GPM6B PCDHB3 GUCY1A2 DNAJB6 SYT11 TADA2A ANKRD36C ERO1B FANCA RPN1 WDR1 SUCO VCPKMT CXorf38 SCRN1 NUDC ZNF326 PPM1G TOX SPDYE8 STRADA SART3 TULP4 KLC1 HNRNPH1 TRAM1 BLMH TASP1 KGD4 ADARB2 SYP JMJD7-PLA2G4B PCDHB4 G6PC3 PAPOLG BPHL CDK16 CSMD3 PTPRA HES6 POGLUT1 TFCP2L1 DYNC2I2 SPINK2 PIGM RIPPLY3 ELOVL2 CPE PCBP1 TRIP11 ATP13A3 B4GALT5 TMEM176A HOXA10 CERK TMEM45A MDP1 ULK1 TNRC6C NRDE2 CCDC144A UBR4 EXOG PCMT1 B9D2 CRKL MPHOSPH9 GSTM3 NFE2L2 FAF2 SPATA6 INPP4B LONP1 EXD2 CORO7 CNNM3 SMOC2 SFPQ NFKBIL1 GPATCH2L EPOR RBM15 KHDRBS1 UCP2 ATP2A3 RANBP17 SLF1 APOBEC3F ZNF599 RPRD1B TMUB1 ANAPC15 PSMB8 ICA1 ERAP1 E2F1 SLC38A1 S1PR2 INSM1 KCND3 DCLRE1C PEX5L AFDN PRRC2B FIGN BTG1 CEP295 USP12 PRKAB1 TRIM24 MED22 ANKRD10 SCAPER NCLN VDAC3 EZH1 DENND2D PCNX1 EPCAM NIPBL SLC36A4 CBFB QNG1 FRA10AC1 TIRAP PSMB9 PNISR PAN2 HSP90B1 MED6 IL10RB MPZL3 ESCO2 TRIP10 SCN3B PLXNB2 CLK3 HPRT1 IBTK TIMM17B STAG3 FGF14 ETS2 PSAP P3H4 KDM2B MBD5 GPBP1L1 PDK3 BRD3 C14orf132 ZBTB20 PRMT6 TIFA ARHGEF2 VPS29 ATRAID EMC1 B3GAT2 SMYD3 NT5C SHLD1 NNT TTC13 SEMA6A BKGD TCF12 HAUS2 SLC37A4 CTBP1 SOX4 CLNK CUL9 FGF12 RPP21 MSMO1 KHDC1 NASP TACC2 MAGT1 EIF2S1 SMIM12 TRAF2 TMEM45B TOGARAM1 MYO19 USP37 SUN2 NBPF11 CHORDC1 DDOST MACF1 RSRC2 LEPROTL1 TTF1 TSPAN13 PTGR3 DEAF1 GRAMD2A CNTN1 DHRSX DOLK ARL15 PTCHD4 PCGF3 POLA1 RPA2 CEP135 HOXB5 RASAL1 ZNF585A CEP57L1 NOC4L ABHD13 CDK10 MCM5 ZNF141 PHLDB1 PELO PDE6B HMGN1 RCC2 HMGB2 AMMECR1 KHDC4 TRAPPC10 FAM120B PQBP1 RFK RBL1 RCAN1 HNRNPA0 ATP1A1 ATP2A2 BTG3 ATAD5 NT5C2 CDK5RAP2 MYB WDR36 TXNL4A VRK1 L3MBTL1 FBXL15 RIF1 GAK RBM17 CORO1C BICDL1 PTPN11 HDAC6 ZDHHC12 LMO3 TM9SF2 KIAA1549 SREBF2 RIBC2 ANP32E ZNF638 SOCS4 ARL6IP6 SMAD3 HDAC2 TSPAN3 TSLIG1 MAPK7 RGS12 POLR2J3 GLA LRRC20 HPSE TMEM209 PLXNB1 ARHGEF28 DMKN ALCAM GNG2 SCAMP1 ATM PHTF1 AGO3 GPAA1 DIABLO TP53BP1 SDC4 MSI2 DDX11 MT2A CEP112 PSMD1 METTL17 GDF15 CCND3 SYNJ2BP CHGA LENG8 NLRC5 SLC39A9 GNA14 ELP1 OSBP2 TP53I13 PAX9 ATXN3 KCTD12 TNRC6B KIAA0232 LNPK FAF1 PRDX4 EPB41L4B NRM MICAL1 SCRIB LBR WDR45 PEMT RASD1 ZNF268 PSD PRPF39 MBIP TNFRSF25 ZKSCAN1 ABHD2 KLHL2 RTKN2 PICK1 ZNF26 PPIG LFNG SETBP1 DAD1 MDC1 OTUD7B ZNF839 ACAP2 MCOLN3 DNAJC9 CKLF ITGB8 DHPS SLITRK6 SLC22A23 TBX3 TUBB2B GNS JAG2 CFAP410 ITPK1 PRRC2C HOXA7 INF2 DSP VPS25 ANXA2R DIPK1A PTPN18 CACUL1 OAS3 MAN2C1 CEP152 RAD21 TFRC TUBGCP2 SNRNP40 CDK18 LYRM4 PLEKHG3 RSKR EVL CTSF NAGA IDO1 UQCC1 PVR STPG1 C2orf15 GNG4 SIAE NR0B2 CDC25B KIAA0319L SEMA4C PCDHB9 TSPAN4 FBF1 ATP6V0A1 HSD17B11 AMOTL1 CHGB TAP1 PABIR2 DMTF1 PDE4DIP MYCL PPT2 ARF6 ZFYVE26 KNTC1 EEIG1 DIRAS2 SLC5A3 SNAPC4 APLP1 PHACTR1 PHGR1 DUSP6 NUP58 RAB3B ERV3-1 SPRED2 DGCR2 VIL1 ASXL2 FAAH LIPA FOXJ3 PHF19 ZNF764 PTPRN2 NUP214 MUC13 PARVG PHYHIPL MRPS21 SMC2 ABCB8 STARD3 PON2 PNN OSBPL6 HNRNPR RAB39A MISP CNPY3 ATAT1 CDK2 CRMP1 STX1A ACYP1 TMPO OGDHL SEPSECS CERS4 NRXN1 RBM4B CLK2 DNAJC10 PRRC2A PSMB1 FHL2 DTL RBM26 CHEK1 MET RALGAPA1 UBOX5 LRP11 XPR1 ANGEL1 ELAPOR2 HTATSF1 TTN ABCD4 TBC1D17 RBFOX2 ZMPSTE24 PSMC6 LMCD1 MCM7 PIM1 AGPS ARMH3 PHF1 PRXL2C KCNH6 IFI27L1 ZSWIM5 BPNT2 PAQR7 APP VPS26A TIA1 TMEM43 SLC18B1 UXS1 SBNO1 RBFA ITPRID2 TTC31 SCAMP2 MGA MCUB XBP1 ESPL1 IGFBPL1 KAT2A FASTKD1 SPA17 B3GNT8 CADPS2 HUWE1 NPIPB5 LRRIQ4 ARHGEF39 MAP2 SFI1 CASP4 SMC1A PHC2 LY6G5B HAUS1 MED23 IQGAP3 UNC13B UBR7 CDC26 YY1 RECQL HOXB6 B3GAT3 SULT2B1 SSH1 ADD1 MUTYH MLLT11 SAMD4B SLC68A1 PPP2CA RBM6 PCDHA12 SLCO3A1 PNPT1 MORF4L1 CELSR3 CELF4 PLD3 SLC25A29 TBC1D22A ERCC8 ERG28 ALG11 RAPGEF5 OTOP3 SRSF10 ACOT2 TMEM242 TRAPPC9 ODC1 CA8 ZNF250 ZDHHC13 TRIM13 DSE OGT CLPTM1 DLST RBM10 PI4KA ACBD6 KRABD4 TMEM63C TTC6 CBX6 MICAL3 STK36 DPM2 SCG3 TRIM9 NAB1 SPTLC1 EMC7 TAP2 SENP7 PAPOLA ARL17A HLA-C PSMC3IP SRSF7 SPTAN1 DNMT1 TRAF3 DNAJB11 CDKAL1 QSOX1 SMG1 SPINT1 DNAH14 STK3 HACD3 PLP2 MICAL2 DCAF17 RESF1 SNCAIP ALG12 DDR1 SURF4 ATP1B1 SYNE2 RABL2B LRRC37A2 OCLN PRPF4 SH2B3 PTDSS1 SLC38A6 SEC11A SYT1 NPTX1 MNS1 PACRG DNAL1 PEDS1 ELAVL3 GPM6A MACROH2A2 NSD1 BCR ZNF511 KLHDC2 MAGOH ACOT11 MRPL43 SYNJ2 NGDN CIC PLOD3 PCSK1N MSH5 ZBTB25 ZNF202 MDK MGAT2 SERPINB1 CASP3 R3HDM2 CBX5 NUSAP1 CNTN4 KIF3A HADHA UNC79 KCNC1 TXNIP IPO9 PIK3C3 TRIM56 PTPN12 CDH7 POGZ MAGED4B FCF1 SPPL2B MTG1 GGH ANP32B R3HDM1 ZNF518B PLS1 TSTD2 MAPK1IP1L CENPH GCHFR LRRC14 CCNK ARHGAP33 TMEM53 FBXL6 GSDMD TIMELESS MTHFD2 DDX17 AK9 RSAD1 ABL1 SNX14 BRCA1 POLA2 SEC11C DENND4B HSPA2 ZNF800 RAB2B APOD USP18 TENT4A TCF20 RFC5 INTS6 PPWD1 RNASEH2B SCAF8 BSN NXT1 ZDHHC17 FLNA LNP1 COLGALT1 SSBP2 BCLAF1 PLXND1 SLC35A5 SLF2 CLDND1 POF1B ICAM2 ISL1 PTCH1 DDX39B XPO1 NUP188 RASA4 C17orf58 ACTR1A CCDC59 IDH3A LSAMP CLSPN BRME1 CDC7 UBAC1 CRTC1 KMT2A LMNB2 PCIF1 JMY MTSS1 BCOR MEGF8 C21orf58 LCLAT1 AFG3L2 SNW1 RNF220 BRWD1 EMP3 B2M EDRF1 PTTG1IP TOP3A GANC CHD7 SPECC1L GNAZ ASF1B ITGB3BP CCDC88C FAM178B GPKOW TMEM129 PLEKHG4B SPDYE16 CPSF7 RAB19 HMGN3 ZFYVE19 DPY19L2 FUBP1 SNRPA RBBP7 HOXC10 PIR TBC1D5 NCAPD3 RFC4 PRADC1 DBNDD2 RCE1 ZFHX2 TMEM179 UQCC2 BARD1 PMS1 LCORL USP11 PEX26 NDUFB6 DNM2 WDR18 TMEM181 CLK1 GOLT1A CCDC28B SUGP2 ATP6AP2 PTPN3 POU2AF1 TXLNA ZNF16 USP48 HSF2 RPAP1 ZNF470 NCAM1 ARPC5L LNX1 TMEM150C KIFC1 SEC61A1 ERLIN1 CERT1 BTBD3 DLGAP4 MED15 TUT4 CARD19 DOCK6 NPDC1 PISD LCK NSMCE4A RPUSD4 LIN52 TACC3 KIF18B MYT1 NPTN TCHP WWOX MED17 PRKDC ONECUT2 SLC22A5 EYA3 PSMD3 SYK DUS3L PRR14L SUMF2 EI24 USP20 RASGEF1B PCNX4 HNRNPUL1 BAIAP2L1 MCF2L KRT7 ACTR1B WDR27 FAM204A GRAMD4 ALDH1A1 SORT1 SIVA1 DLL4 RIMS2 LGR5 NUMB SARS2 PCSK2 SKA3 ZBTB37 ABCC10 NOL4L AP5S1 IRF1 SECISBP2 GRP ADGRL1 TJAP1 BCL11A ATP9B FRAS1 TMEM50B CRLF3 MAPK8 CDCA7 SPDYE2 FRG1 TCTN1 PIK3R3 MTRF1L P3H1 UPF3B RMND5A SPTB ABHD3 GANAB TM9SF4 DAPK3 TAAR1 SLC20A2 NDST2 RBM38 TBC1D1 PERP PKN2 MLLT6 CADM1 S100PBP GLRX3 UBE2T FGFR1 PTGER4 LMBRD1 ELK1 PSENEN ZNF292 HAUS5 ITGA1 MUC5B EFR3B MVB12A CCNL2 KCNH2 NPIPB3 RGL3 DVL3 SZT2 SGSM1 SMARCB1 WDR5 AOPEP YLPM1 FSTL4 FARP2 SYNC GLIPR1L2 CEP131 TSHZ1 CNOT6L TEX30 CASP8AP2 FBXW7 COQ2 TUBB TSC1 CCNE2 HOXB7 NETO2 HELLS RAI1 HMBOX1 PET117 HYOU1 ZCCHC10 PCDH9 C6orf136 ACIN1 NBPF1 UNC80 RPTOR SMC3 GINS2 DYM TENT5A FADS1 TET1 TMEM50A AP1G2 USP36 ZBED11 NCAPH2 INTS8 RPGR MCM6 ETNK1 NCOA7 CXADR TLE5 DDX50 NAIP TPX2 SDF2L1 AGBL4 KHK ATP6V0B PPM1D MGAT4C SBF1 DSN1 CLASP2 NOM1 SQLE MTF1 GRB7 C1GALT1C1 FXYD6 LUC7L3 ADAM17 JMJD1C F11R SMAD5 PLEKHA3 ZNF410 TEX2 ABCA7 TFDP1 HEPACAM2 WDR11 COTL1 SLC18A1 RTEL1 CIT FAM193A HMGCR NPIPB4 MFSD12 TPM1 COBL SP140L CADM2 STXBP5L CADPS MIDEAS PDZD8 ATAD3C SELENOI PRPF3 ARHGEF40 BRIX1 COA1 WDR54 FKBP9 NFASC ZDHHC16 INSR SLC7A1 ZNF461 CABIN1 UXT LRRC34 SLC2A6 KSR2 DPP7 PTAR1 ZSWIM8 TMEM218 SEC31B HSD17B13 GUSB C18orf32 FAM120C TUSC3 GOLGA8B SEZ6L2 PKP4 SIPA1L3 DLL1 PRKD3 BRD1 RICTOR C2CD3 PABPC1L EWSR1 ATP5MG ELF2 NUAK2 ZNF7 FAM3C MUS81 LPCAT1 CDKN2C SPC25 WDR17 TP53I11 PDIA6 PRMT2 SNRNP70 ISG20 TES KIF24 SCAMP5 EXO5 METTL25 TRRAP FADS2 CLN6 GABRB3 RFX2 TOR1A OAT VRK2 AGO2 SLC9D1 BAZ2B SCNN1A MAN1B1 ZMYND8 NRSN2 PPP5C ADAM19 CHPF OFD1 CNOT2 FNDC3A GNB5 IRAK1BP1 TRIR YTHDF2 EXD3 SELENOS LRPAP1 COQ7 ID2 MEST GOLT1B TUBB2A TSPYL2 TMEM116 EXTL3 DPH7 DMAP1 UBXN2B BSG SNRPF RTL6 ATG5 NUCB2 DYNLT2B LEMD2 CWC22 AARSD1 AGPAT1 BAG5 HEY2 H4C3 TMEM260 CD164 TRAPPC8 PPP6C CAD WDR35 ALG2 SPDYE5 TBCA NEK9 SSR1 TMED8 MESD GPD2 GLRX5 ARB2A ATRN DCPS ZFAND5 GGT7 CD47 SKP2 KTN1 RRBP1 RHOT1 TCERG1 UBE2C AKIRIN2 USP34 FAM149B1 BEX4 CCDC157 THYN1 TGOLN2 VTA1 S100A13 ABHD18 ST6GALNAC4 RIMS1 TXNDC15 GDAP1 SRPK1 CENPV VARS1 SENP5 TMED9 SLC35A2 GLS2 SYT13 CCDC40 CUTC CPLX2 TUBG1 PCLO NEDD1 NMI UBE3D CSNK1G1 NEURL1B CEP72 SPDYE2B STMP1 CEP95 ATAD2 ZNF418 DST WIPF3 NR2C1 METTL21A ITSN2 BBS2 TTLL5 SRPRA LIMCH1 BRI3BP STARD4 GPBP1 CORO1A NEMP1 TXNRD1 CDS2 STARD9 NKAIN2 TPR IL17C SMARCA4 PLXNA1 SREBF1 SRRM4 ABCC8 CCP110 PLEKHA1 PCBP3 CEP350 ATP8B1 NAV1 IQCN TMEM229B HSPA5 CLGN DPY19L4 GNAO1 SPC24 PAXBP1 PCGF6 GPRIN1 PPT1 ZFHX4 STAMBPL1 ZNF367 RBBP4 RALGDS CENATAC ZNG1E TAF15 SHTN1 DPYD MSH6 NGRN HYLS1 KPNA2 CPAP TCTN2 ITM2C SRSF11 TMEM44 ACTL6A ST3GAL3 KCNJ2 MTRR PODXL2 CENPB CACNA1A SLC23A2 ATP11A CCDC18 REV1 ELOVL7 LHFPL5 ASCL1 DDRGK1 KIAA0586 MVB12B LSG1 TBL2 FBXO7 SRGAP1 LMF2 AHI1 AGR3 FUCA2 KANSL1 SPCS3 ZNF674 DERL1 PCCA ATF2 NOL4 STAG1 UNC13A MAST2 FBXO5 BRAF SCN2A PUM2 UBE4A JAM3 ZNF496 CKS2 TTC19 PITX1 HIF1AN HOXD3 BEX2 GLYATL3 MSL3 SACK1E DAGLA FAM171B PTPRT TRPM8 BLTP3B LRRC57 PIK3IP1 RASSF6 C20orf96 DLX6 AOC1 PRUNE2 ERGIC3 DOP1A CLPTM1L CDCA4 CNTRL PELI1 IRF2BPL SUPT16H ZMAT4 NLRX1 CEP126 VIRMA PTK7 MOSPD2 MTMR2 TUBE1 HM13 RPRM OS9 PIGT AACS NUP210 MPC1 ZNF383 SNRNP27 POLE NCBP1 ASCC2 SLC4A2 COPG2 WLS PDIA3 MSH2 NKIRAS2 MYO18A COX7A2 ADK POGLUT3 AUTS2 PIGU BACC1 B3GNT5 CISD2 HOOK2 WDR62 HYI SUSD6 MDM4 FAM229B YIF1B CCDC107 BUB3 TAF1D IFT122 DTNA NKX2-1 E2F7 SPTBN1 TMEM222 CALCA ITPR3 SMPD3 TMX3 DDHD1 CHD6 EIF1AX OVOL2 ZNF460 POMT2 SH3PXD2A ERP44 MACROH2A1 USP9X SLC12A7 BLCAP GTF3C5 NTHL1 DDX39A HOXB3 REV3L TUG1 YJU2B CTDSPL2 FZD6 CYP51A1 STK38 UGT8 ANKRA2 ZC2HC1C RAD54L GALNT7 SNAP25 HOPX TCF19 LRCH3 MRPL39 FAABTP CDCA5 EML4 IGFBP3 LAMP1 SCGN SOBP KCNJ3 SCIN NFATC2IP TSPAN8 DCK DPAGT1 LGALS1 CCSER2 STX16 SCG2 BEX5 SPIN1 ODF2 LIMK2 TMEM67 CBFA2T2 FZR1 SLC39A3 FYN SC5D HSPA4 ALG6 TUBGCP3 NDUFAF4 KMT2B MAN2A2 TBC1D7 ZCCHC2 NELFA UBE2G2 KIFBP GAD1 AP3D1 GSTP1 BEX1 MTA1 SRRT PILRB CCDC22 PTPRN ATP6V0A2 MMGT1 ZFYVE27 HDGFL3 GOLGA8A SCN3A UNG TRA2B TMEM175 TENM3 TMEM178B SERINC1 TDG PPIB SLC25A32 POC1B MKI67 GRN CYRIB RNF183 RAMP1 CCDC82 ANAPC4 CNKSR3 PRAF2 CRY1 IGF2R MLIP ZNF280B SPTLC2 KIDINS220 GALNT2 RIC8B RNF215 PHIP SAAL1 NR2C2 OXCT1 CACFD1 ZNF644 OCIAD2 GPATCH8 SMCHD1 FAM161B CHN1 SLC38A11 DLL3 DYNC1H1 HSPBAP1 POU2AF3 LATS1 STK11IP NCAPG2 RAMP2 LETM1 KPNA6 IFNAR2 ASCC3 MSANTD3 GNG10 BDP1 POM121C CENPU BRD8 PACS2 CDC50B PLA2G6 ARID1A TBP RALGPS1 DPYSL2 SRSF1 CSNK1E TMEM184B TMEM94 MCPH1 FAM3B MUC1 LMNB1 DHFR SVBP MS4A8 SEMA5A KIF2A TMEM230 ELAVL1 DEGS2 PTBP2 ZBTB1 PRKAR1A AP3M2 GPAT4 STMN1 UPF3A METTL5 ATG16L2 SLBP RSBN1 DMPK SMPD4 SREK1IP1 FKBP7 TRMT11 FBXO11 SNX10 TMEM59 CDC6 SLC35D3 SERGEF FAAP100 PATL1 SACK1F ZWINT NCKAP1 QTRT1 CTHRC1 PRPF40B KANTR ROBO1 TFF3 ADRB1 TMX1 NPHP4 FANCD2 CNTNAP2 WASF1 SPDYE1 ARSB PRKCSH CISD1 AP1S2 RGPD5 ERH FIBCD1 TBC1D13 BMPR1B PTTG1 TNKS2 TTC28 GIGYF1 HMGN4 ATP2B1 PCNA ZSCAN18 LHPP FAM161A TRABD FAM133B DGCR6 TMEM39B DLX5 SFSWAP TGFB2 RGS17 DDX46 CNOT9 SCAI DAPK1 PLK2 PARP8 SNRNP200 SYT4 ZNG1F GSN GINM1 DPYSL3 TTC39C ATF6B DPYSL5 MBD1 AIG1 TSPAN15 DHX15 TBC1D19 BCCIP TUBA1B DNAJC6 MGST1 HYCC1 RO60 HS3ST1 FKBP2 MCM4 FAM216A MTHFD1 NDUFB11 NF2 INPP5E PSEN1 EHMT1 MAGED4 KAT6B SRSF2 SIM2 TSHZ2 EIF2B2 TRIT1 SDK2 ABLIM1 TSPAN7 ARGLU1 UBA2 FBXO32 TECR THSD8 CSTF2T EGLN3 TUBA1A IFI6 TP53I3 PDIA4 RAB3IP STX7 TRAM2 UHRF1 STIM2 ITPA MYRF TMEM179B CEP57 HSD17B14 SEC16A EFNA5 SETD5 PCID2 DYNLT3 PRPSAP2 MTF2 NOP56 PHTF2 EP400 NOL8 SESTD1 GNAQ PCM1 DAAM1 FBXL4 CEP41 GUCY1B1 ANKRD36B RNASEH2A SLC39A4 WDR89 MED10 HERC1 ABCA5 UBA1 DYNC1I1 MTCL2 NUDCD1 TMEM38B CASC3 MCM2 SLC16A7 GLB1L2 RCC1 PPIL4 PSD3 NEURL1 HNRNPDL CHD8 SNRPB NSD2 MC4R GPX2 STMN3 ACSL4 HERC2 ZDHHC20 ENG SLC12A4 FANCC RHBDD3 PRC1 PPP2R3C SH3GLB1 EZH2 NHLRC2 RBFOX1 WDR76 ACE VEZT LDB1 SRSF4 PORCN LMAN1 NHLRC3 PPRC1 EMC4 MYADM GNL1 EIF5 APLP2 DEK SLFN13 MRFAP1L1 STT3A TMCO1 LRRIQ1 SELENOF DISC1 SUPT20H ERN1 KDM6A UVSSA TM2D3 HNRNPH3 TMED10 GRIK1 ANKS6 MAPK13 PPIC AKR7A3 ENC1 NDUFAF6 PLA2G4B SBK1 ARHGEF1 AGGF1 ATXN2L TMSB4X SGCE LRRC75A HSPA4L MAU2 ZDHHC14 HOXD8 FAM174B SGPL1 NEB HACE1

Column: elife-98469-supp1.xlsx-Differential_genes_for_subtype-Unnamed_4
Genes (263): NR0B2 DUSP6 CALCA TRIM9 SCG2 HEXB ELAVL3 JAKMIP1 MAGED4 CHN1 KCNH6 RASAL1 TUBB2B CALD1 CD177 EFNA5 NEURL1 MTSS1 SLCO3A1 CXCR4 HLA-B PHTF1 CELF4 PIGM NOL4 DBNDD2 CA8 HOXC10 FYN STON1 KCNJ3 UNC79 PTK7 NRCAM GRN CLDND1 SLIT2 NAAA INSR IL17C SNCAIP SLC30A4 DLL3 DUSP22 SEL1L3 SPPL2B GRP TENM3 RNF183 NSG2 TMEM45A RASD1 KCNC1 SDK2 DLL4 HSD17B13 TSHZ2 NKAIN2 NEFH SGSM1 UGT2B17 KCNB2 SCNN1A LGR5 KIT FIBCD1 ANKRD36 PCDHA12 FGFR1 SLC38A11 IQCN HOXB3 GNAO1 HSPA1A SCGN NPTX1 STARD3NL GOLGA6L7 CRMP1 HLA-G GPX2 PHYHIPL GOLGA8A LGALS1 FGF14 MAGED4B HOXB5 RGS2 CPLX2 FIGN CD47 ADGRG5 ATG16L2 CD63 MCOLN3 ETV1 CPE MC4R SPINK2 ETS2 HOXB6 ATP2A3 COL22A1 ZFHX4 PCDH9 GPC6 IFT57 LPCAT1 PTPN14 PARVG JUNB VIL1 CLNK SCN3B PTPRN NAP1L2 NSD2 SYP GNG2 SYT11 PAM PTCHD4 NKX2-1 RCAN3 SCN2A CNTN1 DLL1 TAAR1 KCNJ6 APP RASSF6 ST8SIA5 TTLL3 GRAMD2A DHRS7 PLP2 ARHGEF10 OTOP3 ITGA1 PROX1 NRXN1 RGS13 SNAP25 TGFB2 MUC13 SGCB AGR3 AOPEP MGAT4A BEX2 CSMD3 HFE VWA5A FBXW7 TENT5A PNPLA7 LRRIQ4 SCN3A SYT4 STRA6 SMPD3 INSM1 MUCL1 HEPACAM2 FRAS1 CNTNAP3B CNKSR3 NDST4 CCL15 SACK1E MYRF ST18 ANKRD10 RDH11 AOC1 ISL1 RANBP17 SPTBN1 UGT2A3 SAT1 DAZ1 EXTL3 RET HLA-C SYT13 TRPM8 CLDN11 DISP1 B3GNT8 GOLM1 CBFA2T2 DPYSL2 SYT1 TFF3 PHACTR2 HOXA9 ATP6V0A1 SCG3 GSTP1 SHISA2 CACNA1A GLRX2 DERL3 CORO1A RIMBP2 MS4A8 BEX1 CHGA ATP8B1 GP2 TCEAL9 PCSK2 CADM1 ENPP2 SLITRK6 NCAM1 PCSK1N B2M TMEM176B QSOX1 FXYD3 KIF19 CHGB CHD7 PTPRN2 RNASEK RPRM PEX5L SCGB1D2 CADM2 SEZ6L LSAMP ASCL1 HLA-E INSRR SLC12A4 CTHRC1 IL10RB DDC SLC18A1 DNAJB11 PCDHA3 PLXND1 TMEM150C GPCPD1 RIPPLY3 LGMN UGT2B4 CGA AGR2 SLC35D3 GRIK1 TMEM176A SYK HLA-A GNMT S100A6 FXYD6 RGS1 MSMO1 UGT2B15 B3GNT6 SEZ6L2

Column: elife-98469-supp1.xlsx-Differential_genes_for_subtype-Unnamed_5
Genes (576): PPP1R1B SERPINB6 GABARAP BCAS1 NQO1 SH3BGRL3 MVP RPL7 RSL1D1 GABARAPL2 SPOCK1 PTK6 MC2R SRI ETFB NDUFB10 MRPS34 MMEL1 ETV1 GABARAPL1 RAB4A RPL3 EIF3M MRPS12 FTH1 SH2D1A STIP1 NIT2 NUDT16L1 USP43 SERINC5 RNF144B SMIM31 H4C8 CENPN CIB4 ANXA3 RPL31 TARS1 AMACR ABHD11 NKX3-1 TCIM UGT2B4 ECI2 SNRPN ARMCX2 JPT1 ABAT PTER PIAS3 H2AJ ZFP36L1 GSPT1 H3C10 SYNE4 MCCC2 DNAJA2 UAP1 LAMTOR4 GSTT1 FXYD3 NCOA4 CCDC106 IMPACT NDRG2 GNL3 LPXN SORD AZGP1 H4C9 ABHD14A-ACY1 C1QBP EPHX2 CT45A7 HSPA9 ACSM3 SDSL CD177 CD44 PEBP1 GPNMB UGT2B17 FSIP1 GLIPR2 MKNK2 HERPUD1 FMOD KLK3 HEBP1 FAT1 RPS6 SPATS2L ECH1 BEX3 ATP6V1C1 GGCT RPL27A TPM4 FAM234B MON1B TMPRSS2 LPP COPS7A OAZ3 SSU72 RPL10 TOMM20 FTL ATP6V0C TMA7 PRAC1 POLD4 SPRYD3 B3GNT6 RPL10A PARD3 EIF2A NDUFAF3 ZNF217 ZNRD2 NHSL3 SLC12A8 ACP3 FGF13 UPK3A FAM53C GP2 RORB PPM1H AP2S1 SELENBP1 ACOX1 FAH CKB REEP6 HSP90AB1 RPS14 HSD17B4 C2orf76 TMEM98 CRTAP ARFIP2 CAB39L ZG16B NAA60 RNH1 CT45A9 AZIN1 GRTP1 LY6E FKBP5 RAB29 SPON2 RPL35A ATP6V1G1 RPL22L1 KLK2 SLC7A8 ZNF385A NME3 CPPED1 HPN ARG2 MPPED2 METTL26 LAMTOR1 TM4SF1 PLPP1 GPX1 ANXA1 RGS10 FKBP4 FAIM IFTAP MCRIP2 RPS15A STYXL1 MAPKAPK3 ARHGEF9 RPL23 HOMER2 ANXA8 DBI MLF2 EHF TRAP1 PLA2G7 PHF23 TREX1 RAB25 COXFA4L3 DCAF6 AAK1 HSBP1 GYS1 TXNDC17 DECR1 PDE9A FAHD1 RAB3D NET1 TRPV6 SHISA5 CYFIP1 SH3RF1 STARD3NL NUDT16 H1-0 ATP5PD RPS27 CEP20 NACA AP5Z1 ACY1 EEF1D LXN H2AC6 EIF1AY PRDX6 SH3BGRL USP9Y GYG1 RPS29 RGS1 NHERF1 RHPN2 CEP70 SEC22C EMP2 RPL19 TMEFF2 PDHB TRPS1 ARL6IP5 PIK3CB CTNNB1 LITAF PHYH NME4 FOLH1 CROT ANXA2 SLC4A4 CIB1 MSRB1 IFI35 RPL29 H2BC12 PPP1R2B POLR1F CSTA DHRS3 EIF4G2 ALDOA RPL18A CSGALNACT1 GLMP PRR15L UGDH SLC2A12 NDUFA2 MPV17L CD99 NR4A1 ANG ANTKMT RPS28 RPS5 IRF6 LIN7C DCXR ALDH6A1 TSC22D3 MPC2 PEX10 SOD1 CAPN1 ATP5MC2 PHGDH POLR2L SDHD RANBP3L PRSS23 NAT1 BET1L PFN2 LDHD STEAP2 SQSTM1 MRPS7 HMGCS2 CCNG1 RPS24 PFDN5 TNFAIP8 REXO2 ACSM1 NAP1L2 ALDH2 AR PPM1K CCND1 GNMT ABHD14B GCSH RPS9 TRIM5 FASN S100A11 SCGB1D2 ASAP3 P4HB TBL3 COPB2 RPL41 GULP1 CBS ZBTB16 EIF4EBP3 RPS26 YWHAE ALDH9A1 H2BC21 IVD SEMA4A CDC42SE1 RORC PRKCD PRR13 CHRNA7 RNF141 PPA2 RPL34 THBS1 PFKM IDH1 CWH43 RPL14 CAT LDAF1 TMEM79 ACSS1 ALDH1A3 RNF187 APIP SERP1 GATA2 LUZP2 TOLLIP SFTPA1 ACAA1 TCEA3 ATOX1 TMEM134 TMEM256 NDUFV2 PYURF ERG HSPB1 PMEPA1 COMT UQCRFS1 NANS RPS2 MPP7 RPS7 TRAPPC1 AGTRAP DEPTOR RHOV LDHB KIF9 PYCARD CALD1 NECAP1 H2AC25 UPK1A TMEM167B RSRC1 SUCLG2 RGS13 NPM1 AQP3 SLC44A4 RASSF3 PDS5B DMAC1 TRAPPC6A RPSA ICAM3 N4BP2L2 LDOC1 SFTPA2 TCTA NSMCE1 SLC25A37 TSTD1 NMRAL1 RPL13A SCARB1 MPG RNASE4 NUDT8 PTPRM GNPDA1 TFAP2C NACA2 LRPPRC SPTSSB CTSH RBM47 UBE2E2 MAP4 ORM1 CYBRD1 TRPM4 LGALS3 LRMDA SYPL1 SLC30A4 RAP1GAP MRPL51 CT45A10 TACSTD2 LARP4B RNF7 NFIA MDH2 IGF1R PGAP6 NUDT19 GLYATL1 SS18L2 RALB SRA1 STEAP1 ERGIC1 CT45A1 ECHS1 BAIAP2 FAM162A PFDN1 RACK1 GNG11 PTGR1 ARFGAP2 RPL11 MIOS CD151 C1orf116 SLC45A3 PGAP2 NUPR1 RPL28 RNF130 MTUS1 TAOK3 UBC DUSP1 NUBP2 UGT2B15 NCOA2 SPDEF GUCY1A1 ABCC4 EIF3E EPN3 H1-2 RIPK2 EMG1 PLA2G2A HNMT ANXA5 PDXDC1 MRPL12 PDLIM3 H2BC5 HDLBP LYPLAL1 AK4 CNFN IMPDH2 ZC4H2 PYCR1 LYPLA1 DAZAP2 CPQ CREB3L4 VAMP8 PDZK1IP1 GPR160 STUB1 EHD1 APRT TAGLN2 TOB1 GRHL2 EIF5A CPNE4 H2AC19 HSPB6 RPL39 ORM2 SRARP TALDO1 SQOR S100A10 FLYWCH2 CRISPLD1 TCF25 AMD1 ACLY PRSS8 FSTL1 EIF2AK1 EVPL CT45A6 LPCAT3 BCKDK HOXB13 NEFH MRPL17 MRPL24 CST3 KLK4 ALAS1 EIF4B DNAH8 EPRS1 FKBP11 KRT18 CT45A2 MSMB NTPCR SH2D4A ANXA6 MAGED2 H2BC12L RAB18 CCDC73 DHTKD1 PLIN3 UGT2A3 WNK3 RGS2 LCP1 RBMS3 MGLL PPDPF H2AC18 GLRX2 NEK6 IMPDH1 COXFA4 RPL13 ADI1 ELOB NME1 COX4I1 RHOC GLO1 STAP2 ALDH4A1 CCDC86 CT45A3 NUDT11 STEAP4 MIPEP RPS11 SMIM14 RAI14 PCTP CPNE3 CORO1B CDYL2
